Paper: PMC10251713
Gene lists read by software from the paper's tables and supplementary files (Rummagene). Names were converted to human gene symbols, whatever the organism studied; row order is not kept.

Column: 12885_2023_10918_MOESM2_ESM.docx-0-mRNA
Caption: difference among patients of different gender, T stages, N stages and clinical stages (Fig. **S2**)  Supplementary Material 2
Genes (6): ALOX5, EFEMP2, EHD2, FSTL3, COL3A1, GAPDH
